Paper: PMC7838398
Gene lists read by software from the paper's tables and supplementary files (Rummagene). Names were converted to human gene symbols, whatever the organism studied; row order is not kept.

Column: 41598_2021_Article_81851.nxml--Gene
Caption: multiplex reactions (Fig. 5). The nucleotide sequences of the primers are shown in Table **4**  Primers used to assess the methylation status of the integrin, nidogen, and dystroglycan genes by methylation-sensitive restriction enzyme digestion PCRITGA1ITGA2ITGA3ITGA4ITGA6ITGA7ITGA9ITGB1NID1NID2DAG1CUX1SNRK
Genes (13): ITGA7, ITGA1, ITGA2, ITGA3, ITGA9, SNRK, ITGB1, CUX1, NID1, NID2, ITGA4, DAG1, ITGA6
